Paper: PMC12072856
Source: Rummagene, which extracts columns of genes from supplementary tables. Genes are given as human symbols even where the study used another organism, and not in the table's order.

Column: ijms-26-04416.nxml-Table_1-Gene_Name
Genes (17): ACP5 CASP1 CYSRT1 DEFB1 GSDME LCE1B LCE1E LCE1F MR1 NLRP1 NLRP3 OPTN TLR2 TLR3 TNFRSF14 WFDC2 WFDC5
